Paper: PMC4669459
Gene lists read by software from the paper's tables and supplementary files (Rummagene). Names were converted to human gene symbols, whatever the organism studied; row order is not kept.

Column: srep17745.nxml--GENE
Caption: We found that human ependymal region consistently expresses CB1 cannabinoid receptor (CNR1 gene; **Table 1**)  Relative expression of endocannabinoid system related genes in the adult human ependymal region compared with ventral hornCNR1CNR2GPR55DAGLADAGLBMGLLABHD6ABHD12NAPEPLDFAAH
Genes (10): CNR2, ABHD12, DAGLB, ABHD6, FAAH, GPR55, MGLL, CNR1, NAPEPLD, DAGLA
